Gene lists read by software from the paper's tables and supplementary files (Rummagene). Names were converted to human gene symbols, whatever the organism studied; row order is not kept.

Genes (49): SLC5A8, KAT5, TIGAR, ARPP19, EMB, LDHD, AK3, AARS1, KAT8, SLC5A12, PNKD, ADORA2B, EP300, AARS2, SLC16A1, ANKZF1, ACACB, KAT7, HAGH, SLC16A3, ALDOB, PFKFB2, CREBBP, AKR1A1, ALG1, LDHC, ANG, MRS2, AGL, ALDOA, PER2, PARK7, AGRN, ALDH9A1, LDHAL6B, LDHAL6A, LDHB, SLC16A8, ALDH7A1, SLC16A7, ABCB6, ANGPTL4, AK4, LDHA, HIF1A, ATAT1, GATD1, ACTN3, TP53
Column: 41419_2025_7498_MOESM1_ESM.pdf-32-Unnamed_0

Genes (50): CTH, ELF3, B4GALT1, CHST4, CLDN3, CDK1, CLDN9, DPYSL4, EGFR, ENO1, CHPF2, CHST1, EGLN3, CASP6, COL5A1, CAPN5, B4GALT7, AURKA, ECD, CHST6, B4GALT4, CHST2, B3GALT6, B3GAT3, CHST12, ENO2, CD44, BIK, COPB2, CITED2, DLD, CENPA, DSC2, ARTN, CACNA1H, B3GAT1, DDIT4, ERO1A, B4GALT2, EXT1, DEPDC1, DCN, CXCR4, CLN6, B3GNT3, CHPF, COG2, EFNA3, BPNT1, CYB5A
Column: 41419_2025_7498_MOESM1_ESM.pdf-32-Unnamed_1

Genes (50): GCLC, GFPT1, GNE, GYS1, GALK1, GMPPB, IGFBP3, GPC1, HSPA5, GNPDA1, GYS2, EXT2, FBP2, LCT, KIF20A, IL13RA1, GUSB, IDUA, KDELR3, GPC3, GLCE, HAX1, HOMER1, LHX9, HS2ST1, HDLBP, IRS2, GMPPA, IER3, HS6ST2, FUT8, GLRX, GPC4, GALE, GFUS, GAL3ST1, GOT2, HMMR, IDH1, ISG20, GOT1, LHPP, G6PD, FKBP4, GAPDHS, KIF2A, GPR87, GALK2, HK2, FAM162A
Column: 41419_2025_7498_MOESM1_ESM.pdf-32-genes

Genes (50): PSMC4, PAM, PFKP, MET, MED24, RBCK1, P4HA1, ME2, MPI, PPFIA4, MIF, POLR3K, NSDHL, PGAM2, NDST3, NASP, PPP2CB, NT5E, PDK3, MIOX, PYGL, PLOD2, PFKFB1, PGLS, PKM, PGK1, NOL3, NDUFV3, RARS1, PKP2, NANP, PYGB, MERTK, MDH2, MDH1, ME1, P4HA2, PHKA2, QSOX1, RRAGD, PLOD1, PRPS1, PPIA, PGAM1, RPE, MXI1, PMM2, PAXIP1, PGM2, PC
Column: 41419_2025_7498_MOESM1_ESM.pdf-32-Unnamed_2

Genes (31): SAP30, SDC1, ZNF292, SOX9, STC2, VCAN, SDHC, SRD5A3, TFF3, TPST1, SLC37A4, SOD1, VEGFA, SDC2, SLC35A3, TKTL1, TPBG, STMN1, TALDO1, SLC25A10, SPAG4, TGFBI, SDC3, STC1, TPI1, UGP2, TXN, VLDLR, TGFA, SLC25A13, XYLT2
Column: 41419_2025_7498_MOESM1_ESM.pdf-32-Unnamed_3

Paper: PMC11926133
